Paper: PMC9605017
Gene lists read by software from the paper's tables and supplementary files (Rummagene). Names were converted to human gene symbols, whatever the organism studied; row order is not kept.

Column: jcm-11-06154.nxml--Gene
Caption: INSL4, RAET1L, AGER, and TNFRSF13C. The regression coefficient of each gene was displayed in **Table 2**  Six immune-related prognostic genes obtained from LASSO Cox regression modelCR2INSL4FGF5RAET1LAGERTNFRSF13B
Genes (7): AGER CR2 FGF5 GAPDH INSL4 RAET1L TNFRSF13B

Column: jcm-11-06154.nxml--Gene_Symbol
Genes (6): AGER CR2 FGF5 INSL4 RAET1L TNFRSF13B
